Paper: PMC13189266
Source: Rummagene, which extracts columns of genes from supplementary tables. Genes are given as human symbols even where the study used another organism, and not in the table's order.

Column: v1.xml-Table_2-Gene
Genes (9): BTBD8, CACNA1C, DENND5A, INTS10, KCNG2, LINGO1, MRGPRE, MYH6, RUSF1

Column: v1.xml-Table_4-Gene
Genes (7): ADCY4, BTBD8, DENND5A, INTS10, LINGO1, MRGPRE, RUSF1
